Paper: PMC7358121
Source: Rummagene, which extracts columns of genes from supplementary tables. Genes are given as human symbols even where the study used another organism, and not in the table's order.

Column: v1.xml-Table_4-Gene_ID; v1.xml-Table_4-Gene_Symbol
Genes (20): DOCK6 GIPC2 TEAD2 S100A16 SOX18 PALMD SEMA6B RAI2 TGM2 INMT HSPA12B KIF26A GPIHBP1 NHERF2 TNNT3 FABP4 LIMS2 SPARCL1 PPARG CAVIN1
